Paper: PMC11556981
Gene lists read by software from the paper's tables and supplementary files (Rummagene). Names were converted to human gene symbols, whatever the organism studied; row order is not kept.

Column: medi-103-e40425.nxml-Table_1-Gene_names
Genes (35): ADA ADAM17 AKT1 AR CASP3 CCNA2 CCNB1 CDK1 CSNK2A1 CTSB DPP4 EGFR ELANE F10 F2 GAPDH GBA1 GSK3B HSP90AA1 HSPA5 ICAM2 LGALS3 LGALS9 MAPK14 MCL1 MMP12 MMP3 MTHFD1 NOS3 PPARG PPIA REN RHOA RNASE3 TREM1

Column: medi-103-e40425.nxml-Table_2-Gene_name
Genes (7): ACE2 AKT1 AR CDK1 EGFR GSK3B HSP90AA1

Column: medi-103-e40425-s001.docx-2-Gene_name
Genes (702): AAK1 AAR2 AASS AATF ABCB7 ABCC1 ABO ACAD9 ACADL ACADM ACE ACE2 ACTB ACTG1 ADA ADAM17 ADAM9 ADAMTS13 ADAR ADIPOQ ADM AGER AGK AGT AGTR1 AGTR2 AHR AKAP8 AKAP8L AKAP9 AKT1 ALB ALDH9A1 ALOX5 ANGPT2 ANPEP ANXA2 ANXA5 AP2M1 AP3B1 APOA1 APOD APOE AR ARF1 ARF6 ASZ1 ATF2 ATP6AP1 ATP6AP2 ATP6V1A ATP6V1B2 ATP7B ATR AVP AVPR1B AXL BAD BAG3 BAG6 BAP1 BAX BCL2 BCL2L1 BECN1 BLM BMAL1 BMP6 BRD2 BRD4 BSG BST2 BZW2 C1QBP C5 C5AR1 C9orf72 CALCA CALR CAMP CANX CAPN1 CARD9 CASP3 CASP6 CASP8 CAT CAV1 CBL CCDC22 CCHCR1 CCL11 CCL17 CCL2 CCL3 CCL4 CCL5 CCL7 CCNA2 CCNB1 CCND1 CCPG1 CCR1 CCR3 CCR5 CCR6 CCR9 CD14 CD209 CD34 CD3D CD3E CD4 CD40LG CD79A CD81 CD8A CD99 CDK1 CDK4 CDK5RAP2 CEACAM1 CEACAM3 CEACAM5 CENPF CEP135 CEP250 CEP290 CEP350 CEP43 CEP85L CHAT CHEK2 CHPF CHPT1 CIITA CIT CLCN6 CLCN7 CLEC12A CLEC4G CLEC4M CLTC COL6A1 COMT COPG1 CP CREB1 CREBBP CREG1 CRP CSF2 CSNK2A1 CSNK2A2 CSNK2B CST3 CTRL CTSB CTSL CUL1 CUL2 CUX1 CWC15 CXCL1 CXCL10 CXCL11 CXCL2 CXCL5 CXCL8 CXCL9 CXCR3 CXCR6 CYB5R3 DCAF7 DCTN1 DCTN2 DDAH2 DDB1 DDIT3 DDR1 DDX1 DEFB4A DHX37 DICER1 DNAJB1 DNAJB4 DNAJC11 DNAJC19 DNM2 DNMT1 DPP4 DROSHA DUSP1 DYM EDN1 EEF1A1 EGFR EGR1 EIF2AK2 EIF2AK3 EIF2S1 EIF4E2 ELANE ELOB ELOC ENO1 ENPEP EP300 EPO ERC1 ERG ERLEC1 ERLIN2 ERN1 ERO1A ERP44 ERVW-1 ESM1 ETFA EXOSC2 EXOSC3 EXOSC5 EZH2 EZR F10 F11 F2 F3 F5 F8 FANCD2 FAS FBLN5 FBN1 FBN2 FCER2 FCGR2A FCGR3A FGF2 FHL2 FKBP1A FLT1 FLVCR1 FMR1 FOS FTL FURIN FUT3 FXR1 FYCO1 G3BP1 G3BP2 G6PD GAPDH GARS1 GATA6 GBF1 GC GDF15 GGCX GID8 GIGYF2 GIPC1 GLA GNAS GNB1 GOLGA2 GOLGB1 GPT GPX1 GRB2 GSK3A GSK3B GSN GSTM1 GSTT1 GZMA H2AC18 HAVCR1 HAVCR2 HDAC2 HDAC6 HELLS HFE HIF1A HLA-A HLA-B HLA-C HLA-DRB1 HLA-E HMGB1 HMOX1 HNRNPA1 HOOK1 HP HS6ST2 HSP90AA1 HSPA4 HSPA5 HSPB1 HTT HYOU1 ICAM1 ICAM2 ICAM3 ICOSLG IDE IDO1 IFIH1 IFITM1 IFITM2 IFITM3 IFNA2 IFNAR1 IFNAR2 IFNB1 IFNG IFNL1 IFTAP IGF2R IGHMBP2 IKBKB IKBKE IKBKG IL10 IL10RB IL13 IL16 IL17A IL17RA IL18 IL1A IL1B IL2 IL2RA IL33 IL37 IL4 IL5 IL6 IL6R IL7 IMPDH2 INPP5E INS INTS4 IRAK3 IRF1 IRF2 IRF3 IRF5 IRF7 IRF9 ISG15 ITGA5 ITGAL ITGAV ITGB1 ITGB3 JAK1 JAK2 KAT2B KEAP1 KIT KNG1 KPNA1 KPNA2 KPNA3 KPNA4 KPNB1 KRT19 KRT8 LARP1 LARP7 LAS1L LCK LCN2 LDHA LDLR LEP LGALS1 LGALS3 LGALS9 LMAN1 LMAN2 LMNB1 LOX LTF LY6E LZTFL1 MAGT1 MAPK1 MAPK14 MAPK3 MAPK8 MAPKAPK2 MASP2 MAVS MBL2 MCL1 MDM2 MFGE8 MKRN3 MMP1 MMP12 MMP3 MOGS MOV10 MRE11 MSH6 MTARC1 MTCH1 MTHFD1 MTHFR MTM1 MTOR MUC1 MUC5AC MX1 MYCBP2 MYO18A MYOM2 NAGLU NCAM1 NCF2 NDE1 NDUFAF2 NEDD1 NEFL NEK9 NEU1 NFE2L2 NFKB1 NGLY1 NIN NKX2-5 NLRP12 NLRP3 NME4 NOS2 NOS3 NPC1 NPC2 NPHP3 NPM1 NPPB NPTX1 NR2F2 NRP1 NRP2 NSD2 NSF NT5E NUP214 NUP88 NUP98 OAS1 OAS3 OFD1 P4HB PABPC1 PABPC4 PABPN1 PALS1 PARP1 PCNT PCSK6 PDCD1 PDE4DIP PEX1 PF4 PHB1 PHB2 PIGG PIGT PIK3C2A PIK3CA PIK3CB PIK3CD PIK3CG PIK3R1 PIKFYVE PITRM1 PKD1 PKP2 PLA2G4A PLA2G7 PLAT PLAUR PLD3 PLG PLOD1 PLOD2 PML PMPCA PMS2 POLA1 POLR2A POR POU5F1 PPARG PPIA PPIB PPIG PPT1 PRF1 PRKACA PRKAR1A PRKAR2A PRKCA PRKCE PRKRA PROCR PRSS2 PSEN1 PSMC4 PSMD1 PSMD8 PTCD3 PTGES2 PTGS1 PTGS2 PTX3 PYCARD RAB10 RAB14 RAB18 RAB1A RAB7A RAB8A RAD50 RALA RALGAPA1 RAP1A RBX1 RDX RELA REN RHOA RIGI RIPK1 RIPK3 RNASE3 RNF5 RNPC3 RPS17 RPS20 RPS27A RTN4 RUNX1 S100A8 S100A9 SAA1 SCARB1 SCCPDH SCGB1A1 SDC1 SDCBP SELENOS SELL SELP SEPSECS SERPINA1 SERPINA3 SERPINC1 SERPINE1 SERPING1 SERPINH1 SFTPB SFTPD SH2D3A SIGLEC1 SIGMAR1 SIL1 SIRT1 SLC17A5 SLC19A2 SLC30A9 SLC6A19 SLC6A20 SMAD2 SMAD3 SMAD4 SMAD7 SMARCB1 SMN1 SMOC1 SMPD1 SNAP29 SNAPIN SOCS1 SOCS3 SOD1 SOD3 SPP1 SPTAN1 SPTLC1 SPTLC2 SREBF1 SRP19 SRP54 SRP72 SRPRA STAT1 STAT2 STAT3 STAT6 STC2 STIM1 STING1 STK4 STOM STUB1 STX17 SUMO1 SUN2 SURF1 TAMM41 TAS2R1 TAS2R38 TBC1D24 TBK1 TCF12 TCF3 TERF1 TF TFG TFRC TGFB1 TGFBI THPO TICAM1 TIMM29 TIMM8A TJP1 TK2 TLL1 TLR10 TLR2 TLR3 TLR4 TLR7 TM9SF2 TMPRSS11A TMPRSS11D TMPRSS13 TMPRSS2 TNF TNFRSF1A TNFRSF1B TNFSF14 TNNI3 TNNT2 TNPO3 TOLLIP TOM1 TOMM70 TOR1A TOR1AIP1 TP53 TPCN2 TPM4 TRAF2 TRAF3 TRAF6 TREM1 TRIM21 TRIM25 TRIP4 TTR TUBA1B TUBGCP2 TXN TYSND1 UBB UBC UBE3A UPF1 USP13 USP7 VAMP8 VAPA VCP VDAC1 VDR VEGFA VHL VIM VKORC1 VPS11 VPS39 VPS41 VWF WDR26 XCR1 XPO1 YIF1A YWHAE YWHAQ ZBTB16 ZC3HAV1 ZMPSTE24
